Paper: PMC6428317
Source: Rummagene, which extracts columns of genes from supplementary tables. Genes are given as human symbols even where the study used another organism, and not in the table's order.

Column: pone.0214275.s001.xlsx-Sheet2-86_SIGNIFICANT_DIFFERENTIALLY_EXPRESSED_GENES
Caption: which were actually overexpressed while predominantly 62 were indeed underexpressed (Table 4, Fig 10, **S1 Table**)  Differential expression and related p-values for genes.(XLSX)  Click here for additional data file
Genes (74): ADAM32, ADAMTS6, AGBL2, AGBL3, AGPAT2, AKR1E2, APLF, ATP6V1E2, ATP8A2, BOD1L1, BTBD10, C2orf42, CARS2, CCDC138, CCN5, CFTR, CHST3, CRISPLD2, CYB5R4, CYBRD1, DEF6, DEUP1, ERBB4, ERCC4, ERICH6, FAM199X, FHAD1, GLE1, GPR137, GRID2, HSD17B12, IGFN1, IPO13, KCNK13, KLHL41, LAMA1, LAMP3, LRRD1, MAD2L2, MAVS, MBNL3, MCRIP2, MEMO1, MGARP, MORC1, MTHFD2L, NOC4L, NRARP, PAQR3, PAQR7, PCYT2, PDE3B, PIWIL1, PLAGL2, RBMXL2, SACK1F, SETD3, SETD7, SLC2A8, SMG9, SYNE2, SYT16, TCEAL5, TCEAL6, TMEM215, TNFRSF21, USP13, UTP18, WBP2NL, WNK3, ZFAND6, ZMYND10, ZNF292, ZSWIM6
